Paper: PMC9513443
Source: Rummagene, which extracts columns of genes from supplementary tables. Genes are given as human symbols even where the study used another organism, and not in the table's order.

Column: mmc2.xlsx-Sheet1-Unnamed_1
Caption: Multimedia component 2
Genes (69): ABCB1, ABCC1, ABCC3, ABCC4, CCL11, CCL17, CCL19, CCL2, CCL20, CCL23, CCL27, CCL3, CCL4, CCL5, CCL8, CCR1, CCR10, CCR5, CCR6, CCR7, CCR9, CXCL1, CXCL12, CXCL13, CXCL14, CXCL2, CXCL8, CXCR3, CXCR4, CXCR5, CXCR6, CYB5A, CYP3A4, FOXM1, FOXO3, IL10, IL13, IL15, IL15RA, IL16, IL17A, IL17RA, IL18, IL19, IL1A, IL1B, IL1R1, IL1R2, IL1RN, IL20RA, IL2RA, IL2RG, IL3, IL31, IL34, IL4, IL4R, IL5, IL6, IL6R, IL7, IL7R, SLC22A1, SLC22A8, STAT3, STAT5A, STAT5B, STAT6, UGT1A10
